Paper: PMC3227765
Gene lists read by software from the paper's tables and supplementary files (Rummagene). Names were converted to human gene symbols, whatever the organism studied; row order is not kept.

Column: v1.xml-Table_1-Gene
Genes (7): CD44, HAS1, HAS2, HAS3, HYAL1, HYAL2, HYAL3
